Source: Rummagene, which extracts columns of genes from supplementary tables. Genes are given as human symbols even where the study used another organism, and not in the table's order.

Genes (6): CERS4, STXBP2, GRM7, MPRIP, BOP1, GALNT13
Column: JBS-42-3-55563.nxml-TABLE_4-Gene

Paper: PMC12244415
